Paper: PMC11347761
Gene lists read by software from the paper's tables and supplementary files (Rummagene). Names were converted to human gene symbols, whatever the organism studied; row order is not kept.

Column: fphar-15-1428341.nxml-TABLE_8-Properties; fphar-15-1428341.nxml-TABLE_9-Properties
Genes (7): NUCLEOLIN, C9, C2, C4A, BBS9, TBL1XR1, POLR3E
